Paper: PMC12533556
Gene lists read by software from the paper's tables and supplementary files (Rummagene). Names were converted to human gene symbols, whatever the organism studied; row order is not kept.

Column: sciadv.adx3050_sm.pdf-0-Unnamed_3
Genes (8): CRKL, GPSM2, RAB12, GAN, DOCK1, BACE2, BIRC6, PALS2
